Paper: PMC5998123
Gene lists read by software from the paper's tables and supplementary files (Rummagene). Names were converted to human gene symbols, whatever the organism studied; row order is not kept.

Column: 41598_2018_27258_MOESM1_ESM.docx-0-Table_S1_Result_of_dataset_curation_on_GEO_by_the_epidermis_development_GO_term_genes_1
Caption: from 17 datasets with gain or loss function of 14 epidermis development genes (Table **S1**)  Supplemental materials
Genes (15): PITX2, TRIM24, TFAP2C, GRHL3, TFAP2A, ZNF750, TP63, RELA, SNAI1, RUNX1, EXOSC9, SMAD4, CUX1, GRHL2, KLF4

Column: 41598_2018_27258_MOESM2_ESM.xlsx-Sheet1-Table_S2_Genes_with_consensus_score_6_for_epidermis_development
Caption: consensus score \documentclass[12pt]{minimal} \usepackage{amsmath} \usepackage{wasysym} \usepackage{amsfonts} \usepackage{amssymb} \usepackage{amsbsy} \usepackage{mathrsfs} \usepackage{upgreek} \setlength{\oddsidemargin}{-69pt} \begin{document}$$\ge 6$$\end{document}≥6 (Table **S2**)  Table S2
Genes (80): CITED2, ADAP2, OVOL1, ABCA12, RGS2, CEACAM6, WFDC5, GRHL1, ZNF750, EPS8L1, TGM1, PLBD1, CNFN, MGLL, ALOX12B, LYPD5, ELOVL4, CRCT1, RPTN, SDR9C7, COXFA4L3, IL36RN, LY6G6C, LIPG, RNF39, SLC5A1, SBSN, LYPD3, S100A8, PRSS8, KLK11, TM7SF2, KCTD11, GRHL3, ANKRD22, IL1B, KRT78, SULT2B1, PRR9, CARD18, IL1R2, IVL, NLRP10, SPRR2B, WFDC12, KRT23, IL36G, DHRS9, PIM1, TMEM40, GLTP, ELOVL7, FLG2, SCNN1B, NET1, S100A9, SPRR3, ATP2C2, PPARD, SPRR2A, HOPX, VASN, CLIC3, IL1A, MARCHF3, LCE3D, RAB11FIP1, EGR3, SPRR2G, FLG, CST6, ATP6V1C2, PI3, RNASE7, NUAK2, HMOX1, KRT80, ANXA9, PTGS2, EDN1
